Paper: PMC7831653 (part 1 of 5)
Source: Rummagene, which extracts columns of genes from supplementary tables. Genes are given as human symbols even where the study used another organism, and not in the table's order.

Column: mmc4.xlsx-Neuro-COVID_vs_IIH_-_DCMeta-gene
Caption: IFI27, IFNGR2, IL18, including CCAAT/enhancer-binding proteins (CEBPA, CEBPB) in Neuro-COVID compared with IIH controls (**Table S3**)  Table S3. DE Genes of Neuro-COVID versus IIH and Neuro-COVID versus VE, Related to Figure 2Sheets 1-6: DE genes in Neuro-COVID versus IIH (sheet 1-3) and Neuro-COVID versus VE (sheet 4-6) clusters in TcMeta (sheet 1 & 4), DCMeta (sheet 2 & 5) and monoMeta (sheet 3 & 6) were identified with the FindMarkers function in Seurat. Average logFC threshold was set to 0.1 and minimal percentage of expressing genes in either of the two populations to 0.1. All genes with an adjusted p value above 0.05 were removed. A positive average logFC value shows a higher expression in Neuro-COVID, a negative average logFC value shows a higher expression in IIH / VE. All mitochondrial and ribosomal genes were removed. avg_logFC - natural log fold change of the average expression between the corresponding cluster in Neuro-COVID and the corresponding cluster in IIH / VE; pct.1 - percentage of cells with the gene detected in the corresponding cluster in Neuro-COVID; pct.2 - percentage of cells with the gene detected in the corresponding cluster in IIH / VE; p_val_adj - adjusted p value (based on Bonferroni method)
Genes (1955): A1BG AATF ABHD12 ABHD17A ABR ABRAXAS1 ACAA1 ACADVL ACAP2 ACBD3 ACBD6 ACIN1 ACOT2 ACP3 ACTB ACTG1 ACTN4 ACTR2 ACTR6 ADA2 ADAM10 ADAM8 ADAP1 ADAP2 ADAR ADCK2 ADCY7 ADD1 ADISSP ADNP ADPRS ADRM1 ADSL AFF1 AFF3 AFG3L2 AGFG1 AGO4 AGPAT3 AGPAT5 AGPS AGTPBP1 AGTRAP AHCTF1 AHI1 AHNAK AIF1 AIG1 AIP AKAP11 AKAP13 AKAP7 AKIRIN1 AKNA AKR1A1 AKR7A2 AKT1 ALCAM ALDH2 ALKBH7 ALOX5 ALYREF ANAPC15 ANAPC5 ANKLE2 ANKRD11 ANKRD13A ANKRD13D ANKRD36C ANKS1A ANO6 ANP32A ANTKMT ANXA1 ANXA2 ANXA5 AOAH AP1AR AP1B1 AP1G2 AP2A1 AP2A2 AP2B1 AP2S1 AP3B1 AP3D1 APBB1IP APC APEX1 APH1A API5 APLP2 APPL1 APRT ARCN1 ARFGAP3 ARFGEF1 ARGLU1 ARHGAP18 ARHGAP21 ARHGAP26 ARHGAP31 ARHGAP4 ARHGAP45 ARHGAP5 ARHGEF1 ARHGEF7 ARL16 ARL17A ARL4C ARL5A ARL8A ARL8B ARMC10 ARMH1 ARPC1B ARPC3 ARPC5 ARPC5L ARRB2 ARRDC1 ASAP1 ASCC3 ASCL2 ASPHD2 ASXL1 ATAD1 ATAD2B ATG101 ATG16L2 ATG5 ATIC ATP10D ATP1B1 ATP5F1B ATP5F1C ATP5F1D ATP5F1E ATP5IF1 ATP5MC1 ATP5MC3 ATP5ME ATP5MJ ATP6AP1 ATP6V0A1 ATP6V0B ATP6V0C ATP6V0D1 ATP6V1E1 ATP6V1F ATP7A ATP9B ATXN10 ATXN7L3B AVEN B2M B3GALT6 B3GAT3 BACH1 BAG1 BAG5 BAG6 BASP1 BATF3 BAZ1B BBC3 BCL10 BCL2 BCL7B BCL7C BEND5 BEX4 BHLHE41 BICD2 BIN1 BIRC6 BLOC1S1 BLOC1S4 BLOC1S6 BLTP2 BLVRB BMP2K BMS1 BNIP2 BOD1L1 BPNT2 BPTF BRD1 BRD4 BRD7 BRD9 BRI3 BRI3BP BRMS1 BRPF1 BRWD1 BTBD6 BTBD7 BTG1 BTN2A2 BUD23 C15orf61 C18orf32 C1QBP C1orf122 C1orf35 C22orf39 C3 C8orf82 C9orf72 C9orf85 CAB39 CABIN1 CALCOCO2 CALHM6 CALM1 CALR CAMK1 CAMK1D CAMKK2 CANX CAPN1 CAPN2 CAPNS1 CARS2 CAST CBL CBX1 CBX3 CCDC106 CCDC107 CCDC112 CCDC117 CCDC137 CCDC47 CCDC6 CCDC71L CCDC85B CCDC91 CCND2 CCNL2 CCNQ CCNY CCPG1 CCS CCSAP CCT3 CCT4 CCT5 CCT6A CD163 CD1D CD2AP CD300A CD302 CD4 CD46 CD63 CD72 CD81 CD99 CDC123 CDC14A CDC37 CDK11B CDK13 CDK2AP1 CDK5RAP3 CDKN2D CDV3 CDYL CEBPA CEBPB CEBPD CEBPG CENATAC CENPB CENPC CENPT CEP164 CEP170 CEP192 CEP250 CEP350 CEP57 CEP78 CERK CERS2 CERS4 CERT1 CES2 CFAP97 CFDP1 CFL1 CHCHD1 CHCHD10 CHD3 CHKB CHMP2A CHPT1 CHURC1 CIAO1 CIAO2B CIB1 CIB2 CIITA CITED2 CKAP2 CLCN7 CLIC1 CLINT1 CLOCK CLPTM1L CLPX CLSTN1 CLTA CLTB CLTC CMIP CMPK1 CMTM3 CNOT2 CNOT3 CNOT6L CNPY2 CNTRL COG2 COIL COL9A2 COLGALT1 COMMD9 COMT COMTD1 COPRS COPS5 CORO1B CORO7 COTL1 COX19 COX5B COX6B1 COX8A COXFA4 CPNE1 CPQ CPSF6 CPVL CRCP CREBZF CREG1 CRIPT CRTAP CRTC1 CRYBG3 CSF1R CSK CSNK1D CSNK1G2 CSNK2A2 CSRP1 CST3 CTBP2 CTBS CTCF CTDNEP1 CTDSP1 CTDSPL2 CTNNBIP1 CTNNBL1 CTNND1 CTPS1 CTSH CTSS CTSZ CTTNBP2NL CTU1 CUL1 CUL3 CUX1 CX3CR1 CXorf38 CYB5R3 CYB5R4 CYBB CYBC1 CYFIP1 CYSLTR2 CZIB DAP DAZAP1 DBI DBNL DBP DCP2 DCTN1 DCTN3 DDB1 DDOST DDRGK1 DDT DDX17 DDX27 DDX39B DDX3X DDX3Y DDX42 DDX46 DDX55 DEAF1 DEF6 DENND4C DESI2 DGCR6L DGKA DGKD DHRS3 DHRS4 DHRS9 DHX8 DHX9 DIAPH1 DIPK2A DKC1 DMTF1 DMXL1 DNAJA1 DNAJA2 DNAJB11 DNAJB12 DNAJC1 DNAJC10 DNAJC21 DNAJC25-GNG10 DNAJC5 DNAJC8 DNM2 DNMT1 DNTTIP1 DOCK10 DOCK2 DOCK8 DOK1 DOP1A DPF2 DPH7 DPP7 DPP9 DPYD DPYSL2 DSE DTD1 DUS1L DUSP12 DUSP23 DUSP6 DYM DYNC1H1 DYNC1I2 DYNC1LI1 DYNLRB1 DYRK1A DYRK4 EBPL ECHS1 ECI1 EDF1 EEA1 EEF1A1 EEF1B2 EEF1G EEF2 EEIG2 EFHD2 EGLN1 EHBP1L1 EHMT1 EID2 EIF1AY EIF2AK4 EIF2B1 EIF2S2 EIF3B EIF3E EIF3G EIF3J EIF3K EIF3L EIF4A2 EIF4B EIF4E2 EIF4G2 EIF4G3 EIF4H ELK3 ELOVL1 EMC6 EMC8 EMILIN2 EML4 ENDOG ENG ENTPD4 ENTR1 EP300 EP400 EPB41 EPB41L2 EPB41L3 EPS8 EPSTI1 ERC1 ERCC6 ERCC6L2 ERGIC1 ERP29 ESCO1 ESRRA ETF1 ETHE1 ETS2 ETV6 EVA1B EVI2A EXOC3 EXOC5 EXOSC5 EXOSC8 EZH1 EZR FABP5 FAF1 FAF2 FAM107B FAM111A FAM120AOS FAM162A FAM174C FAM199X FAM204A FAM32A FAM43A FAM50A FAM50B FAM78A FAM89B FAR1 FAU FBP1 FBRSL1 FBXL15 FBXL6 FBXO9 FBXW11 FBXW4 FCGBP FCGR2A FCGR2B FCGRT FCHO1 FCHO2 FCHSD2 FDX1 FDX2 FDXR FERMT3 FES FEZ2 FGFR1OP2 FGL2 FHIP2B FHL3 FIBP FILIP1L FIS1 FKBP4 FKBP5 FLII FLNA FLOT1 FLT3 FMNL2 FMR1 FN3KRP FNBP4 FOXN2 FRAT2 FRG1 FRYL FSAF1 FTH1 FUCA2 FUNDC2 FUOM FXR2 FYN FYTTD1 G2E3 G3BP2 GAA GAB3 GABARAP GABARAPL2 GADD45GIP1 GALK1 GALNT1 GALNT2 GALNT7 GAPDH GAPVD1 GAS6 GAS7 GATAD2A GCLC GFER GGA2 GGA3 GIT1 GK GLDN GLRX2 GLRX5 GLS GLUD1 GLYR1 GM2A GMPS GNA12 GNA15 GNAI2 GNAS GNB1 GNB2 GNB4 GNG10 GNG5 GNPDA1 GNPTG GNS GOLGA3 GOLGA4 GOLGA8A GOLGB1 GOPC GPAT4 GPATCH11 GPATCH2 GPCPD1 GPR108 GPR183 GPRIN3 GPS2 GPX4 GRB2 GRIPAP1 GRK2 GRK3 GRK6 GRN GRPEL1 GRSF1 GSDMD GSK3A GSN GSPT1 GSS GSTK1 GSTO1 GSTP1 GTF2I GTF3C1 GTF3C2 GTPBP6 GUCY1A1 H1-0 H1-10 H1-2 H1-3 H1-4 H2AC20 H2AJ H2AX H3-3A H3-3B H4C3 HAGH HAUS4 HBA2 HBB HCCS HCLS1 HCST HDAC9 HDGF HDGFL2 HDLBP HEATR5B HEBP2 HERC1 HERC5 HES6 HEXD HIPK3 HK1 HLA-B HLA-C HLA-DOA HLA-DPA1 HLA-DQB1 HLA-DRB1 HLA-DRB5 HLA-E HLTF HM13 HMG20A HMGCR HMGXB3 HMOX1 HNMT HNRNPA2B1 HNRNPA3 HNRNPAB HNRNPD HNRNPDL HNRNPR HNRNPU HOOK3 HP1BP3 HPCAL1 HPF1 HPS5 HRAS HRH2 HSD17B12 HSD17B4 HSP90AA1 HSP90AB1 HSP90B1 HSPA4 HSPD1 HTATSF1 HTT HUWE1 HYI IARS2 ICE1 IDH3G IDS IER3 IER5 IER5L IFFO1 IFI27 IFI27L2 IFI44 IFNAR1 IFNAR2 IFNGR1 IFNGR2 IGBP1 IGF2R IGFBP7 IGFLR1 IGSF6 IKBIP IKBKG IL13RA1 IL16 IL17RA IL18 IL1R1 IL32 ILF3 ILK ILKAP IMMT IMP4 IMPA2 ING2 INO80 INO80E INPPL1 INTS1 INTS10 IQGAP1 IRAK1 IST1 ITGA4 ITGAM ITGAX ITGB1 ITGB2 ITM2B ITPA ITPK1 ITPR1 ITPR2 ITPRID2 ITPRIPL2 ITSN2 IVD IVNS1ABP JAK1 JAK2 JDP2 JMJD1C JOSD1 JOSD2 JPT1 JUND JUP KANSL1 KANSL1L KAT6B KAT8 KCMF1 KCNC3 KCNQ1 KDELR1 KDM1A KDM1B KDM2A KDM3B KDM5A KDM7A KDSR KHDRBS1 KHSRP KIAA0930 KIAA2013 KIDINS220 KIF16B KIF2A KIF5B KIN KLF13 KLF16 KLF3 KLF9 KLHDC4 KLHL2 KLHL5 KMT2A KMT2B KMT2C KMT5A KMT5B KPNA3 KPNA4 KRAS KRT10 LACTB LAMP1 LAMTOR2 LAP3 LARP1 LARP4 LARP7 LARS1 LAT2 LBR LCORL LCP1 LDHA LDLRAD4 LENG8 LGALS2 LGALS3 LGALS9 LMAN1 LMO2 LMO4 LPCAT2 LPGAT1 LPIN2 LRMDA LRP1 LRPPRC LRRC25 LRRC26 LRRC27 LRRC59 LRRFIP2 LSM10 LSM12 LSM7 LTBP3 LTBR LTC4S LTN1 LUC7L3 LYL1 LYN LYSMD2 LZIC M6PR MACF1 MAD1L1 MAF1 MAFG MAGED2 MAGEF1 MAGOH MALSU1 MALT1 MAML2 MAML3 MAN1A1 MAP1LC3B MAP1S MAP2K2 MAP3K1 MAP3K11 MAP3K2 MAP3K3 MAP4 MAP4K4 MAPK1 MAPK9 MARCHF2 MARCHF7 MARCKS MARF1 MARK2 MARVELD1 MAZ MBD2 MBNL1 MBNL2 MBP MBTPS1 MCM9 MCRIP1 MCRIP2 MCUR1 MDFIC MDH2 MDM2 MDN1 MED10 MED13 MED13L MED15 MED8 MEF2A MEF2C METRN METRNL METTL23 MFSD12 MGAT1 MGAT4B MGME1 MGMT MGST3 MIA3 MICAL2 MICOS10 MICU1 MIER1 MIF4GD MINK1 MIS18BP1 MKNK2 MLEC MLKL MNAT1 MNT MOB1A MOB1B MORC3 MPHOSPH10 MPP1 MPST MRC1 MRE11 MRFAP1 MRPL1 MRPL11 MRPL14 MRPL18 MRPL19 MRPL3 MRPL36 MRPL4 MRPL40 MRPL52 MRPL54 MRPL57 MRPS15 MRPS23 MRPS25 MRPS26 MRPS34 MRTFA MRTO4 MS4A4A MS4A4E MS4A6A MSL1 MSN MSRA MSRB2 MTA1 MTCH1 MTDH MTLN MTMR12 MTPN MTREX MTURN MVB12B MX1 MX2 MXD4 MYCBP2 MYD88 MYDGF MYH9 MYL12B MYO1C MYO1D MYO5A MYO9B MYOF MZT2B N4BP1 N4BP2 NACA NAGK NAIP NAP1L1 NAP1L4 NAPRT NARS1 NASP NAV1 NBEAL2 NBN NCBP2 NCBP2AS2 NCBP3 NCK2 NCOA1 NCOA4 NCOA7 NCOR2 NDFIP1 NDRG2 NDUFA12 NDUFA13 NDUFA7 NDUFAB1 NDUFB10 NDUFB2 NDUFB4 NDUFC2 NDUFS2 NDUFS6 NDUFV1 NDUFV2 NDUFV3 NECAP2 NEK7 NELFB NENF NETO2 NFKB1 NFKBIA NFXL1 NFYB NGRN NICOL1 NIFK NIN NIPBL NIPSNAP1 NIT2 NKAP NKTR NME3 NMT1 NOC3L NOL7 NOP14 NOP56 NOPCHAP1 NPAT NPC2 NPEPL1 NPIPB5 NPTN NR3C1 NRARP NRBP1 NRDC NRIP1 NSA2 NSF NSL1 NSMAF NSMCE4A NT5C NT5C3B NUB1 NUBP1 NUBP2 NUCLEOLIN NUDC NUDCD3 NUDT1 NUDT14 NUDT16L1 NUDT22 NUFIP2 NUMA1 NUMB NUP42 NUP62 ODC1 OGFOD3 OGFR OGFRL1 ORAI1 ORMDL1 OSBPL11 OSBPL8 OSCAR OSGEP OTUD5 OTUD6B OTULIN OXLD1 P2RY13 P2RY14 P4HB PA2G4 PABPC1 PABPC4 PABPN1 PACC1 PACS1 PACSIN2 PAFAH1B1 PAFAH1B3 PAGR1 PAK1 PAK2 PALD1 PANK2 PARN PARP12 PARP14 PARP4 PARVB PARVG PAXBP1 PAXX PCBD1 PCM1 PCNX3 PDCD2 PDCD5 PDCD7 PDCL PDLIM2 PDS5A PDXK PEAK1 PEBP1 PECAM1 PEPD PEX39 PFDN2 PGAP6 PGLS PGM2 PGP PHACTR2 PHB2 PHC2 PHF10 PHF3 PHF6 PHKG2 PHLPP1 PICALM PID1 PIGF PIK3AP1 PIK3C2A PIK3CA PIK3CD PIK3R1 PILRA PIM3 PITHD1 PITPNA PITPNB PJA2 PKN1 PKN2 PLA2G15 PLAAT4 PLAU PLBD1 PLCB2 PLEC PLEK PLEKHA3 PLEKHA5 PLEKHJ1 PLEKHM2 PLEKHO1 PLEKHO2 PLIN3 PLXDC2 PLXNB2 PMM2 PMP22 PMS1 PNP PNPLA6 PNRC1 POLD4 POLE3 POLR1H POLR2H POP5 POU2F2 PPFIA1 PPIA PPIB PPID PPIF PPIH PPIP5K2 PPM1G PPM1M PPP1R10 PPP1R12A PPP1R12C PPP1R14B PPP1R35 PPP1R9B PPP2R2D PPP4R2 PPP4R3B PPP6R1 PPP6R2 PPT1 PRCP PRDX1 PRELID1 PREX1 PRKACA PRKACB PRKAG2 PRKAR2B PRKCE PRKDC PRKRIP1 PRMT2 PRP4K PRPF31 PRPF4 PRPF40A PRPF6 PRPF8 PRR14L PRRC2A PRRC2B PRRC2C PRXL2C PSIP1 PSMA5 PSMA7 PSMB1 PSMB2 PSMB6 PSMB8 PSMC5 PSMD13 PSMD14 PSMD2 PSMD9 PSMG4 PSTPIP1 PSTPIP2 PTAFR PTBP3 PTEN PTGES2 PTGES3 PTMS PTP4A2 PTPMT1 PTPN11 PTPN18 PTPN2 PTPN22 PTPN6 PTPRA PTPRC PTPRJ PTTG1IP PUF60 PUM1 PUM2 PUM3 PURA PWWP2A PWWP2B PXDC1 PYCARD QKI QSOX1 R3HCC1 R3HDM2 RAB11FIP1 RAB12 RAB14 RAB22A RAB24 RAB2A RAB32 RAB34 RAB5IF RAB8A RAB8B RABEP1 RABL6 RAC1 RAC2 RACK1 RAD50 RALA RALY RAN RANBP2 RAP1B RAP2A RAPGEF1 RASA1 RASAL3 RASSF1 RASSF4 RASSF8 RBBP4 RBBP7 RBCK1 RBFA RBIS RBM10 RBM17 RBM25 RBM26 RBM28 RBM33 RBM8A RBMX RC3H2 RCAN1 RCAN3 RCC1L RCC2 RCN2 RCOR1 RDH14 RECQL REEP3 REEP5 RELA RELCH RELL1 REPIN1 REPS1 RER1 REX1BD REXO1 REXO4 RFC1 RFLNB RFNG RGCC RGS1 RGS10 RGS14 RGS19 RGS2 RHOA RHOC RHOQ RHOT2 RIOK3 RMDN1 RNASE6 RNASET2 RNF10 RNF130 RNF141 RNF145 RNF166 RNF169 RNF187 RNF213 RNF7 RNGTT RNH1 RNPEP RNPEPL1 ROCK1 ROCK2 RRAS RRM2B RRP36 RSBN1 RSRC1 RTF2 RTN1 RUFY3 RYBP RYR1 S100A10 S100A11 S100A13 S100A6 SAC3D1 SACS SAMD1 SAMHD1 SAP25 SAP30 SAP30L SAT2 SBNO2 SCAMP2 SCAMP4 SCAND1 SCCPDH SDF4 SDSL SEC11A SEC14L1 SEC16A SEC24C SECTM1 SEL1L SEMA4D SENP6 SENP7 SEPTIN7 SEPTIN9 SERBP1 SERINC3 SERP1 SERPINA1 SERPINB1 SERPINB6 SERTAD1 SESN1 SESN3 SET SETD2 SETD3 SETX SF3B1 SF3B4 SFPQ SFSWAP SH3BGRL SH3BP1 SH3BP2 SH3BP4 SH3BP5 SH3GLB1 SH3GLB2 SH3KBP1 SH3TC1 SHARPIN SHISA5 SHKBP1 SHOC2 SHPRH SHTN1 SIAH2 SIGIRR SIGLEC10 SIKE1 SIL1 SINHCAF SIPA1 SIRPA SIRT6 SIRT7 SLAIN2 SLAMF8 SLC12A7 SLC12A9 SLC15A3 SLC1A5 SLC25A11 SLC25A28 SLC25A29 SLC25A3 SLC25A36 SLC25A6 SLC2A4RG SLC30A1 SLC35D2 SLC35E2B SLC38A10 SLC39A10 SLC39A3 SLC39A4 SLC3A2 SLC44A1 SLC46A3 SLC52A2 SLC66A2 SLC75A1 SLC8A1 SLC9A9 SLFN12 SLK SMAP1 SMAP2 SMARCA2 SMARCA5 SMARCAD1 SMARCB1 SMARCC1 SMARCD2 SMARCE1 SMC1A SMC5 SMCHD1 SMG1 SMIM13 SNAI3 SNAPC2 SND1 SNF8 SNRNP200 SNRNP70 SNRPA1 SNRPB SNRPB2 SNRPD3 SNUPN SNX10 SNX29 SNX30 SNX6 SOD2 SON SORL1 SORT1 SOS1 SOS2 SP100 SP3 SPAG9 SPATA20 SPATS2L SPCS3 SPECC1 SPEN SPI1 SPIDR SPINT2 SPPL2A SPPL2B SPRED1 SPSB3 SPTAN1 SPTLC2 SQSTM1 SRA1 SRBD1 SRD5A3 SREK1 SRGAP2 SRGN SRI SRM SRP72 SRPK1 SRPK2 SRPRA SRPRB SRRM1 SRRM2 SRSF3 SRSF4 SRSF5 SRSF9 SSB SSBP1 SSBP4 SSH2 SSNA1 SSR3 SSU72 ST6GAL1 ST8SIA4 STAB1 STAG1 STAG2 STAM2 STARD7 STAT5A STING1 STK10 STK11 STK17A STK17B STK38L STRN4 STUB1 STX18 STX2 STX5 STX6 STX8 SUCLG1 SUGP2 SUMO4 SUN2 SUPT16H SUPT20H SURF1 SURF2 SUZ12 SWAP70 SYK SYNCRIP SYNGR1 SYNRG TACC1 TAF10 TAF15 TALDO1 TAMALIN TAPT1 TARS1 TASOR TASOR2 TBC1D1 TBC1D10B TBC1D12 TBC1D14 TBC1D20 TBC1D22A TBC1D2B TBC1D5 TBC1D9 TBL1X TBL2 TCAIM TCEA1 TCEA2 TCEAL4 TCF25 TCF3 TCHP TCIRG1 TERF2 TESK1 TET2 TEX264 TFAM TFEB TFEC TFG TFPT TGFB1 TGFBR1 TGFBR2 TGOLN2 THAP11 THAP12 THOC7 THRAP3 TIAL1 TIFA TIMCC TIMM44 TIMM8B TIMMDC1 TIMP2 TIPE3 TIPRL TK2 TLE4 TLE5 TLK1 TLN1 TLR1 TLR2 TM7SF3 TM9SF3 TMBIM6 TMC6 TMED4 TMED9 TMEM14C TMEM160 TMEM191B TMEM203 TMEM205 TMEM208 TMEM220 TMEM238 TMEM248 TMEM255B TMEM259 TMEM65 TMEM87B TMF1 TMOD1 TMOD3 TMPO TMSB4X TNFAIP2 TNFAIP8 TNFRSF10B TNFRSF14 TNFRSF1B TNFSF10 TNFSF12 TNFSF9 TNNI2 TNRC18 TNRC6A TOMM20 TOMM40 TOP1 TOP2B TOPBP1 TOR1A TP53I13 TPGS1 TPM3 TPM4 TPR TPRG1L TRADD TRAF7 TRAK2 TRAPPC10 TRAPPC11 TRAPPC12 TRAPPC6A TRIM27 TRIM28 TRIM44 TRIM73 TRIM8 TRIO TRIOBP TRIP12 TRIP6 TRMT1 TRMT10C TRPC4AP TRPM2 TRPS1 TRPT1 TSEN34 TSFM TSG101 TSLIG1 TSLIG2 TSPAN31 TSPAN32 TSPAN33 TSPO TSR3 TST TTC1 TTC39C TUBB4B TUBGCP2 TUFM TUSC1 TUT4 TUT7 TVP23A TWF1 TWF2 TXLNA TXLNG TXN2 TXNDC15 TXNDC17 TXNDC9 TXNIP TXNL4A TYK2 TYMP U2AF2 U2SURP UBA5 UBA52 UBAC1 UBAC2 UBALD2 UBC UBE2B UBE2G2 UBE2J2 UBE2K UBE2M UBE2O UBE2Q1 UBE2Q2 UBE2R2 UBE2S UBFD1 UBL4A UBN1 UBR2 UBTF UBXN1 UBXN4 UFC1 UFD1 UFL1 UFM1 UHRF2 ULK3 UPF1 UQCC5 UQCR10 UQCRH URI1 USF2 USF3 USP10 USP15 USP25 USP3 USP33 USP34 USP48 USP53 USP7 UTF1 UTP14A UTP18 UTP6 UTRN UTY UVRAG VARS1 VASH1 VASP VAV3 VCAN VCL VDAC1 VDAC2 VDAC3 VEGFB VENTX VEZF1 VEZT VIRMA VOPP1 VPS13C VPS25 VPS26B VPS28 VPS35 VPS36 VPS4B VSIR WAC WAPL WAS WASF2 WDFY2 WDFY4 WDR33 WDR44 WDR6 WDR70 WDR83OS WHAMM WNK1 WWP1 XPA XPC XPO1 XRCC5 XRN1 XRN2 YBX1 YBX3 YJU2B YPEL2 YPEL3 YTHDC2 YWHAB YWHAH YY1 ZBTB1 ZBTB11 ZBTB24 ZBTB7A ZC3H18 ZC3H7A ZDHHC17 ZDHHC2 ZDHHC5 ZFAND3 ZFP36 ZFP36L2 ZFPL1 ZFPM1 ZFR ZFTRAF1 ZFY ZFYVE16 ZMAT2 ZMYM4 ZMYM5 ZMYND8 ZNF106 ZNF117 ZNF148 ZNF207 ZNF217 ZNF267 ZNF292 ZNF326 ZNF394 ZNF451 ZNF467 ZNF511 ZNF524 ZNF580 ZNF609 ZNF644 ZNF652 ZNF672 ZNF787 ZNF800 ZNHIT1 ZNRF2 ZRANB2 ZSWIM7 ZWINT ZYX ZZEF1

Column: mmc4.xlsx-Neuro-COVID_vs_IIH_-_monoMeta-gene
Genes (1589): ABHD12 ABHD17A ABR ACAA1 ACAP2 ACBD3 ACBD6 ACSL4 ACTB ACTG1 ACTN4 ACTR2 ADA2 ADAM10 ADAP1 ADAP2 ADAR ADCY7 ADD1 ADI1 ADISSP AFG3L2 AGFG1 AGO4 AGPAT3 AGTPBP1 AGTRAP AHCY AHNAK AIDA AIF1 AIP AKAP13 AKR1A1 AKR7A2 AKT1 ALDH2 ALDOA ALKBH7 ALOX5 ALOX5AP ALPK1 ALYREF ANKRD13D ANO6 ANP32A ANP32B ANTKMT ANXA5 AOAH AP1AR AP1B1 AP2A2 AP2B1 AP2S1 AP3D1 APAF1 APBB1IP APEH APEX1 APH1A APLP2 APOE APPL1 APRT ARAP1 ARAP2 ARCN1 ARF1 ARFGAP3 ARFGEF1 ARHGAP12 ARHGAP18 ARHGAP21 ARHGAP22 ARHGAP26 ARHGAP27 ARHGAP4 ARHGAP45 ARHGDIA ARHGEF10L ARHGEF6 ARL16 ARL5A ARL8A ARL8B ARMC10 ARMH1 ARPC1B ARPC3 ARPC5 ARRB1 ARRB2 ARRDC1 ASAP1 ASCC3 ASCL2 ASGR1 ATAD2B ATF5 ATF6 ATF7IP ATG16L2 ATIC ATMIN ATOX1 ATP5F1B ATP5F1C ATP5F1D ATP5F1E ATP5IF1 ATP5MC2 ATP5MC3 ATP5ME ATP5MJ ATP5PD ATP6V0B ATP6V0C ATP6V0D1 ATXN7L3B AURKAIP1 AVPI1 AZU1 B2M B3GALT6 B3GAT3 BACH1 BAG1 BAG5 BAG6 BASP1 BATF3 BBC3 BBLN BCL7B BCL7C BEX4 BFAR BHLHE41 BIN1 BIRC2 BLNK BLOC1S1 BLOC1S4 BLOC1S6 BLTP2 BLTP3B BLVRB BMP2K BNIP2 BOD1L1 BORCS7 BPTF BRCC3 BRD1 BRD4 BRD7 BRD9 BRI3 BST1 BST2 BTBD1 BTK C12orf75 C15orf61 C16orf54 C18orf32 C19orf38 C19orf53 C1QA C1QBP C1QC C1orf122 C1orf54 C3 C8orf82 C9orf78 CAB39 CALCOCO2 CALHM6 CALM1 CALM2 CALM3 CALR CAMK1 CAMKK2 CANX CAPNS1 CAPRIN1 CAPZB CARD16 CARS2 CASC3 CASP4 CAST CBL CBR1 CBX1 CBX3 CCDC170 CCDC28A CCDC71L CCDC85B CCDC88A CCL3 CCL3L1 CCL4 CCL4L2 CCL5 CCND1 CCND2 CCNL2 CCNY CCPG1 CCR2 CCS CCT3 CCT4 CCT5 CCT6A CD163 CD2 CD27 CD300A CD300E CD302 CD3D CD3E CD3G CD4 CD46 CD52 CD69 CD74 CD81 CD9 CD93 CDA CDC37 CDC42EP3 CDC50A CDIPT CDK12 CDK2AP1 CDKN2D CDV3 CEBPA CEBPB CEBPD CEBPG CENPB CENPX CEP170 CEP350 CFD CH25H CHCHD1 CHCHD10 CHCHD7 CHD4 CHKB CHLSN CHPT1 CHURC1 CIAO1 CIAO2B CIB1 CIITA CIRBP CLCN7 CLEC11A CLEC12A CLEC4A CLEC5A CLEC9A CLIC1 CLINT1 CLNS1A CLPTM1L CLTA CLTB CLTC CMC2 CMPK1 CMTM3 CNN2 CNOT2 CNPY3 CNTRL COA4 COA5 COLEC12 COLGALT1 COMMD4 COMMD9 COMT COPB2 COPRS COPS9 CORO1B COTL1 COX14 COX16 COX4I1 COX5B COX6B1 COX7B COX8A COXFA4 CPM CPNE2 CPQ CPSF2 CR1 CRCP CREG1 CREM CRTAP CSDE1 CSF1R CSF3R CSK CSNK1A1 CSNK1G2 CSNK2A2 CSNK2B CSRP1 CST3 CST7 CTBP2 CTBS CTDNEP1 CTNNBIP1 CTNND1 CTSA CTSH CTSL CTSS CTSW CTSZ CTU1 CUL3 CX3CR1 CXCL8 CXCR4 CYB5R3 CYBB CYBC1 CYFIP1 DAB2 DAP DAZAP1 DBI DBNDD2 DBNL DBP DCP2 DCTD DCTN1 DCTN2 DCTN3 DDOST DDT DDX17 DDX39B DDX3Y DDX42 DDX5 DEAF1 DECR1 DEMA1 DENND1A DENND3 DENND6B DENR DGKD DHRS3 DHRS4 DHRS4L2 DIAPH1 DIAPH2 DICER1 DMXL1 DMXL2 DNAJB12 DNAJC1 DNAJC10 DNAJC13 DNAJC21 DNAJC25-GNG10 DNAJC4 DNAJC5 DNAJC8 DNM2 DNMT1 DOCK11 DOCK2 DOCK8 DPM3 DPYD DPYSL2 DRAM1 DSC2 DSE DST DUS1L DUSP22 DUSP23 DUSP6 DYNC1H1 DYNC1I2 DYNLRB1 E2F4 EBPL ECHS1 ECI1 EDF1 EEA1 EEF1B2 EEF1G EEF2KMT EFHD2 EGR1 EGR2 EHBP1L1 EIF1AY EIF2AK2 EIF2AK4 EIF2S1 EIF2S2 EIF2S3 EIF3A EIF3B EIF3E EIF3F EIF3G EIF3K EIF4A2 EIF4B EIF4E2 EIF4EBP3 EIF4G1 EIF4G2 EIF4G3 EIF4H ELK3 ELOB EMILIN2 EMP3 ENDOG EP300 EPB41L2 EPB41L3 EPN1 EPS15 EPS8 EPSTI1 ERP29 ESRRA ETHE1 ETV5 EVA1B EVI2A EXOC1 F13A1 FABP5 FAM111A FAM120AOS FAM162A FAM174C FAM20C FAM32A FAM50A FAM78A FAM89B FAR1 FAU FBP1 FBXO9 FBXW11 FCER1G FCGBP FCGR3A FCGRT FCHO2 FCHSD2 FCN1 FDX1 FERMT3 FES FGFR1OP2 FGL2 FIBP FIS1 FKBP15 FKBP4 FKBP5 FLII FLNA FLOT1 FLOT2 FMNL1 FMNL2 FOLR2 FOS FRAT1 FRAT2 FRMD4B FSCN1 FTH1 FTL FUCA2 FUNDC2 FUOM FYTTD1 GABARAP GAK GALK1 GALNT1 GAPDH GAS6 GAS7 GCA GDI2 GFER GIGYF2 GIMAP1 GIMAP8 GLDN GLIPR2 GLRX GLRX5 GLYR1 GMFG GNAI2 GNAS GNB1 GNB2 GNG10 GNG2 GNG5 GNPDA1 GNPTAB GNPTG GNS GOLGA3 GPCPD1 GPR183 GPX3 GPX4 GRB2 GRHPR GRK2 GRK3 GRK6 GRN GRSF1 GSN GSR GSTK1 GSTO1 GSTP1 GTF2I GTF3A GTPBP6 GYPC GZMA GZMK GZMM H1-10 H1-2 H1-3 H1-4 H2AJ H2AZ2 H3-3A H3-3B HADHA HAUS4 HBA1 HBA2 HBB HCLS1 HCST HDGF HDHD5 HDLBP HEBP1 HEBP2 HELZ HERC1 HERPUD1 HEXD HIGD2A HIPK3 HK1 HK3 HLA-B HLA-C HLA-DMB HLA-DPB1 HLA-DQA1 HLA-DRA HLA-DRB5 HLA-E HMOX1 HNMT HNRNPA2B1 HNRNPA3 HNRNPAB HNRNPD HNRNPDL HNRNPH3 HNRNPR HNRNPU HOMER3 HOOK3 HP1BP3 HPCAL1 HRAS HRH2 HSBP1L1 HSDL2 HSP90B1 HSPA1A HSPA4 HSPB1 HSPD1 HTT HUWE1 HVCN1 ICE1 ID2 IER2 IER3 IER5 IER5L IFI27 IFI27L2 IFITM2 IFITM3 IFNAR1 IFNGR1 IFNGR2 IGBP1 IGF2R IGSF6 IL13RA1 IL17RA IL18 IL2RG IL32 IL6ST IL7R ILF3 ILKAP IMMT INO80 INPPL1 INSIG1 IQGAP1 IRAK1 IRAK3 IRF5 IRF8 IST1 ITGA4 ITGAL ITGAM ITGB1 ITGB2 ITPA ITPK1 ITPR2 ITPRID2 ITPRIPL2 ITSN2 IVNS1ABP JAK1 JAK2 JDP2 JOSD2 JUNB JUND JUP KAT8 KCNE3 KCNMA1 KCNQ1 KCTD12 KDELR1 KDM1A KDM1B KDM2A KDM5A KHDRBS1 KHDRBS3 KHSRP KIAA0930 KIF5B KLF13 KLF3 KLRB1 KMT2A KMT2B KRT10 LACTB LAIR1 LAMTOR1 LAMTOR2 LAMTOR4 LAP3 LAPTM4A LARP1 LARP4 LARS1 LASP1 LAT LAT2 LCK LCP1 LCP2 LDHA LDHB LENG8 LETMD1 LGALS1 LGALS2 LGALS3 LGALS9 LHFPL2 LILRA2 LILRB1 LMAN1 LMO2 LMO4 LPCAT2 LPGAT1 LPIN2 LRMDA LRP1 LRP3 LRPPRC LRRC25 LRRFIP2 LRRK2 LSM12 LSM4 LSM7 LST1 LTB LTB4R LTBR LTC4S LUC7L3 LYL1 LYN LYSMD2 LYST LYVE1 LZIC M6PR MACF1 MAF MAFB MAFG MAML2 MAML3 MAP1S MAP2K2 MAP3K11 MAP3K2 MAP3K3 MAP4 MAP4K4 MAPK14 MAPK3 MAPKAPK3 MARCHF2 MARCKS MARCO MARF1 MARK2 MAZ MBD2 MBD3 MBNL1 MBNL2 MBP MBTPS1 MCRIP1 MCRIP2 MCUR1 MDFIC MDH2 MDM2 MED8 MEF2A METRN METRNL METTL26 MFNG MFSD12 MGAT1 MGAT4A MGAT4B MGLL MGMT MGST3 MICOS10 MICOS13 MIF MIF4GD MIMS2 MIS18BP1 MKNK2 MLEC MLX MOB1A MOB1B MPC2 MPEG1 MPG MPP1 MPV17 MRC1 MRFAP1 MRPL1 MRPL11 MRPL3 MRPL34 MRPL4 MRPL40 MRPL43 MRPL52 MRPL54 MRPL57 MRPL58 MRPS23 MRPS26 MRPS34 MRTO4 MS4A4A MSL3 MSN MSRA MSRB2 MTCH1 MTHFD1L MTLN MTPN MTSS1 MTURN MTX1 MX1 MX2 MXD4 MYCBP2 MYD88 MYH9 MYL12A MYL12B MYO1C MYO7A MYO9B MYOF MZT2A MZT2B N4BP1 NAA38 NACA NADK NAGK NAIP NAP1L1 NAPRT NARS1 NASP NBEAL2 NCF1 NCF2 NCF4 NCK2 NCKAP1L NCOA1 NCOA4 NCOA7 NCOR2 NDUFA1 NDUFA12 NDUFA13 NDUFA3 NDUFA7 NDUFAB1 NDUFAF8 NDUFB1 NDUFB10 NDUFB11 NDUFB2 NDUFB4 NDUFB5 NDUFB7 NDUFC1 NDUFS6 NDUFV3 NELFB NELFE NENF NICOL1 NIFK NIN NINJ1 NIPSNAP2 NIT2 NKG7 NLRP1 NME2 NME3 NME4 NMT1 NOL7 NOP14 NPC2 NPEPL1 NPL NPM3 NPTN NR3C1 NR4A1 NR4A2 NRBP1 NRGN NRIP1 NSA2 NSD1 NSF NT5C NT5C3B NTAN1 NTPCR NUB1 NUCLEOLIN NUDT1 NUDT16 NUDT22 NUFIP2 NUMA1 NUP214 OAS1 OCIAD2 OGFR OGFRL1 OGT OLA1 ORAI1 ORMDL1 OSBPL11 OSBPL1A OSCAR OSGEP OSTC OTULIN P2RX7 P2RY13 P4HB PABPC4 PABPN1 PADI2 PAFAH1B1 PAIP2 PAK1 PAK2 PALD1 PANK2 PARK7 PARP14 PARP4 PARP9 PARVB PARVG PAXBP1 PAXX PCBD1 PCM1 PCNP PDAP1 PDCD2 PDCD5 PDCD7 PDLIM2 PDXK PEA15 PEBP1 PECAM1 PET100 PFDN5 PFKL PFN1 PGAM1 PGAP6 PGD PGLS PGM2 PGP PHB1 PHB2 PHC2 PHF11 PHF3 PHPT1 PI4KB PID1 PIK3R1 PILRA PIM3 PINK1 PITPNA PJA2 PKN1 PKN2 PLA2G15 PLAAT3 PLAUR PLB1 PLBD1 PLCB2 PLEC PLEK PLEKHA3 PLEKHJ1 PLEKHM2 PLEKHO1 PLEKHO2 PLIN3 PLP2 PLTP PLXDC2 PLXNB2 PLXND1 PNRC1 POLD4 POLR1D POLR1H POP4 POU2F2 PPA1 PPFIA1 PPIA PPIB PPID PPIF PPIP5K2 PPM1G PPM1M PPP1CA PPP1R12A PPP1R12C PPP1R14B PPP1R18 PPP1R35 PPP1R9B PPP6R1 PPP6R2 PRDX1 PRELID1 PREX1 PRKACA PRKACB PRKAG1 PRKAR2B PRKCB PRKDC PRP4K PRPF40A PRPF8 PRR13 PRR14L PRRC2A PRRC2B PRRC2C PRXL2C PSIP1 PSMA5 PSMA7 PSMB1 PSMB10 PSMB6 PSMB8 PSMC5 PSMD13 PSMD9 PSMG2 PSMG4 PSTPIP1 PSTPIP2 PTAFR PTBP3 PTEN PTGES3 PTMA PTMS PTPMT1 PTPN11 PTPN18 PTPRC PTPRJ PTTG1IP PUM1 PXDC1 PYCARD PYGL QKI R3HDM2 RAB11FIP1 RAB12 RAB13 RAB14 RAB1B RAB24 RAB2A RAB32 RAB34 RAB5IF RAB8A RAB8B RAB9A RABEP1 RABL6 RAC1 RAC2 RACK1 RALBP1 RALY RAN RANBP2 RAP1B RAP2A RAPGEF1 RAPH1 RASA3 RASSF1 RASSF2 RASSF4 RBBP4 RBCK1 RBFA RBIS RBM17 RBM25 RBM28 RBM33 RBMX RBP7 RBPJ RCOR1 RCSD1 REEP5 RERE RESF1 RETN REX1BD RFC1 RFLNB RFNG RGS1 RGS10 RGS18 RGS19 RGS2 RHBDF2 RHOA RHOH RHOQ RIOK3 RNASE2 RNASE6 RNASEH2C RNASEK RNF130 RNF135 RNF141 RNF145 RNF166 RNF169 RNF187 RNF213 RNF7 RNH1 RNPEPL1 ROCK1 ROCK2 RRAS RRBP1 RRP36 RTCA RTF2 RUFY3 RUNX1 RXRA S100A10 S100A11 S100A12 S100A8 S100A9 SAC3D1 SAMHD1 SAP25 SAP30 SAP30L SASH3 SAT1 SAT2 SCAMP2 SCAND1 SCARB2 SCN1B SDF4 SEC11A SEC61A1 SECTM1 SEL1L SELENOH SELENOW SENP6 SEPTIN9 SERBP1 SERP1 SERPINA1 SERPINB1 SESN1 SET SETD2 SETD3 SETX SF3B1 SFPQ SFT2D1 SH3BGRL SH3BP2 SH3GLB1 SH3GLB2 SH3KBP1 SH3TC1 SHARPIN SHISA5 SHKBP1 SHOC2 SHTN1 SIGLEC1 SIPA1 SIRPA SIVA1 SKI SKIL SLA SLC12A5 SLC12A7 SLC15A3 SLC1A3 SLC1A5 SLC25A11 SLC25A24 SLC25A3 SLC25A6 SLC2A4RG SLC2A5 SLC35D2 SLC38A10 SLC4A7 SLC66A2 SLC9A9 SLCO2B1 SLFN11 SLK SMAP2 SMC5 SMCHD1 SMCO4 SMIM3 SMIM30 SNF8 SNRNP200 SNRNP70 SNRPB SNRPD2 SNRPD3 SNX1 SNX2 SNX29 SNX6 SOD2 SORD SORL1 SOS2 SP100 SPAG9 SPATA6 SPCS3 SPECC1 SPEN SPI1 SPIDR SPP1 SPRED1 SPTLC2 SQSTM1 SREBF1 SREK1 SRFBP1 SRGAP2 SRGN SRM SRP72 SRP9 SRRM2 SRSF3 SRSF5 SRSF7 SRSF8 SRSF9 SSBP1 SSBP4 SSH2 SSNA1 SSR3 SSU72 ST13 ST8SIA4 STAB1 STAG2 STAG3 STAT1 STAT5A STAT6 STEAP3 STING1 STK10 STK11 STK38 STK40 STOML2 STUB1 STX10 STX18 STX6 STX8 SUCLG1 SUGP2 SULT1A1 SUMO3 SUMO4 SUN2 SUPT16H SUPT6H SURF1 SUZ12 SYK SYNGR1 TAF10 TAF1D TALDO1 TAMALIN TAPBP TARS1 TBC1D1 TBC1D14 TBC1D22A TBC1D2B TBC1D5 TBC1D9 TBC1D9B TBL1X TCEA1 TCEAL3 TCEAL4 TCF12 TCF7 TCIRG1 TET2 TFAM TFDP1 TFEB TFEC TGFB1 TGFBR1 TGFBR2 TGOLN2 THAP12 TIMM8B TIMP2 TK2 TKT TLE5 TLN1 TLR1 TLR2 TLR5 TM9SF3 TMEM121B TMEM141 TMEM14C TMEM160 TMEM170B TMEM176A TMEM176B TMEM18 TMEM203 TMEM219 TMEM220 TMEM248 TMEM259 TMEM91 TMF1 TMOD3 TMPO TMSB10 TMSB4X TMT1A TNFAIP2 TNFAIP8 TNFRSF10B TNFRSF14 TNFRSF1B TNFSF10 TNFSF12 TNFSF13 TNIP2 TNK2 TNRC18 TOMM20 TOMM40 TOP1 TOP2B TOR4A TP53I13 TPCN1 TPGS1 TPM3 TPM4 TPMT TPT1 TRAPPC10 TRAPPC2L TRIM14 TRIM25 TRIM28 TRIM44 TRIM8 TRIO TRIP12 TRMT1 TRPC4AP TRPM2 TSLIG2 TSPAN14 TSPAN33 TSPO TSR3 TST TSTD1 TTC39C TTC7A TUBA1C TUBB TUBB4B TUBGCP2 TUFM TUT7 TWF2 TXN TXN2 TXNDC12 TXNDC17 TXNIP TXNL4A TYK2 TYMP UBA52 UBAC1 UBE2D3 UBE2K UBE2M UBE2Q1 UBE2R2 UBE2S UBL5 UBN1 UBR2 UBR4 UBTF UBXN1 UCHL3 UFC1 UFL1 UFM1 UNC93B1 UPF1 UPP1 UQCC2 UQCC5 UQCR10 UQCR11 UQCRC2 UQCRH URI1 UROS USF2 USP10 USP15 USP3 UTP18 UTRN UTY UVRAG UXT VAMP2 VAMP8 VASH1 VASP VAT1 VCAN VDAC1 VDAC3 VEGFB VENTX VMO1 VPS13C VPS26B VPS28 VPS36 VPS4B VSIR VTI1B WAPL WARS1 WAS WASF2 WASHC3 WBP2 WDFY3 WDR43 WDR70 WDR81 WDR83OS WIPI2 WNK1 XPO1 XRCC5 XRN1 XRN2 YBX1 YBX3 YME1L1 YPEL3 YTHDC2 YWHAB YWHAH YY1 ZBED11 ZBTB7B ZDHHC5 ZDHHC7 ZEB2 ZFAND3 ZFC3H1 ZFP36 ZFP36L2 ZFPM1 ZFR ZFTRAF1 ZFYVE16 ZGLP1 ZMYM4 ZNF106 ZNF207 ZNF217 ZNF267 ZNF385A ZNF467 ZNF511 ZNF524 ZNF580 ZNF787 ZNF800 ZNHIT1 ZNRF2 ZRANB2 ZSWIM7 ZYX
